Source: Rummagene, which extracts columns of genes from supplementary tables. Genes are given as human symbols even where the study used another organism, and not in the table's order.

Genes (114): AGK, AKT1, ARAF, ATP8A2, ATR, AXL, BRAF, CASK, CDK10, CDK11A, CDK14, CDK16, CDK17, CDK2, CDK20, CDK4, CDK5, CDK6, CDK7, CDK9, CHEK1, CHEK2, CSK, CSNK1A1, DGKA, EGFR, EIF2AK2, ERN1, FER, GSK3A, GSK3B, ILK, IRAK1, IRAK4, JAK1, KSR1, LATS1, LATS2, LYN, MAP2K1, MAP2K3, MAP2K4, MAP2K5, MAP2K6, MAP2K7, MAP3K1, MAP3K11, MAP3K2, MAP3K20, MAP3K3, MAP3K4, MAP3K5, MAP4K5, MARK1, MARK2, MARK3, MAST3, MAST4, MASTL, MELK, MET, MLKL, MST1, MTOR, NEK1, NEK4, NEK7, NEK8, NEK9, NLK, NPR2, OSR1, PAN3, PDK1, PI4KB, PIK3C3, PIK3CA, PIK3CB, PIK3CD, PIKFYVE, PIP4K2A, PIP4K2C, PKD1, PKD2, PKN2, PLK1, PRKAA1, PRKDC, PTK2, RAF1, RIPK4, ROCK1, RPS6KB2, SGK3, SIK3, SLK, SMG1, SRC, STK10, STK11, STK24, STK26, STK3, STK32C, STK38L, TAOK2, TBK1, TLK1, TLK2, TNK2, TP53RK, ULK1, ULK3, VRK2
Column: jm500480k_si_003.xlsx-Sheet1-KiNativ_assays-A375_live_cells_treatements
Caption: jm500480k_si_003.xlsx

Genes (286): AAK1, ABL1, ABL2, ACVR1, ACVR1B, ACVR2A, ACVR2B, ACVRL1, AKT1, AKT2, AKT3, ALK, ANKK1, AURKA, AURKB, AURKC, AXL, BLK, BMP2K, BMPR1A, BMPR1B, BMPR2, BMX, BRAF, BRSK1, BRSK2, BTK, CAMK1, CAMK1D, CAMK1G, CAMK2A, CAMK2B, CAMK2D, CAMK2G, CAMK4, CAMKK1, CAMKK2, CDC42BPA, CDC42BPB, CDC42BPG, CDK11A, CDK11B, CDK14, CDK15, CDK16, CDK17, CDK18, CDK2, CDK3, CDK5, CDK7, CDK8, CDK9, CDKL2, CHEK1, CHEK2, CHUK, CIT, CLK1, CLK2, CLK3, CLK4, COQ8A, COQ8B, CSF1R, CSK, CSNK1A1L, CSNK1D, CSNK1E, CSNK1G1, CSNK1G2, CSNK1G3, CSNK2A1, CSNK2A2, DAPK1, DAPK2, DAPK3, DCLK1, DCLK2, DCLK3, DDR1, DDR2, DMPK, DYRK1B, EGFR, EIF2AK2, EPHA1, EPHA2, EPHA3, EPHA4, EPHA5, EPHA6, EPHA7, EPHA8, EPHB1, EPHB2, EPHB3, EPHB4, ERBB2, ERBB4, FER, FES, FGFR1, FGFR2, FGFR3, FGFR4, FGR, FLT1, FLT3, FLT4, FRK, FYN, GAK, GSK3A, GSK3B, HCK, HIPK1, IGF1R, IKBKB, IKBKE, INSR, INSRR, IRAK3, ITK, KDR, KIT, LATS1, LATS2, LCK, LIMK1, LIMK2, LTK, LYN, MAP2K1, MAP2K2, MAP2K3, MAP2K4, MAP2K6, MAP3K10, MAP3K11, MAP3K20, MAP3K3, MAP3K4, MAP3K5, MAP3K9, MAP4K1, MAP4K2, MAP4K3, MAP4K4, MAP4K5, MAPK1, MAPK10, MAPK15, MAPK3, MAPK7, MAPK8, MAPK9, MAPKAPK2, MAPKAPK5, MARK1, MARK2, MARK3, MARK4, MELK, MERTK, MET, MINK1, MKNK1, MKNK2, MST1, MST1R, MUSK, MYLK, MYLK2, MYLK4, MYO3A, MYO3B, NEK1, NEK2, NEK5, NEK6, NEK7, NEK9, NLK, NTRK1, NTRK2, NTRK3, NUAK1, NUAK2, PAK1, PAK2, PAK3, PAK4, PAK5, PAK6, PDGFRA, PDGFRB, PDPK1, PHKG1, PHKG2, PIK3C2B, PIK3CA, PIK3CB, PIK3CD, PIK3CG, PIM1, PIM2, PIM3, PIP4K2B, PIP5K1A, PKMYT1, PKN1, PKN2, PLK1, PLK3, PLK4, PRKCD, PRKCE, PRKCH, PRKCQ, PRKD1, PRKD2, PRKD3, PRKG1, PRKG2, PRKX, PTK2, PTK2B, PTK6, RAF1, RET, RIOK1, RIOK2, RIOK3, RIPK1, RIPK2, RIPK4, ROCK2, ROS1, SIK2, SLK, SRC, SRMS, SRPK1, SRPK2, SRPK3, STK10, STK11, STK16, STK17A, STK17B, STK24, STK25, STK26, STK3, STK32B, STK32C, STK33, STK35, STK36, STK38L, SYK, TAOK1, TAOK3, TEC, TEK, TESK1, TGFBR1, TGFBR2, TIE1, TLK1, TLK2, TNIK, TNK1, TNK2, TNNI3K, TSSK1B, TTK, TXK, TYRO3, ULK1, ULK2, ULK3, WEE1, WEE2, ZAP70
Column: jm500480k_si_002.xlsx-Sheet1-KinomeScan_Profiling_Data
Caption: jm500480k_si_002.xlsx

Genes (344): AAK1, ABL2, ACVR1, ACVR1B, ACVR2A, ACVR2B, ACVRL1, AKT1, AKT2, AKT3, ALK, ANKK1, AURKA, AURKB, AURKC, AXL, BLK, BMP2K, BMPR1A, BMPR1B, BMPR2, BMX, BRAF, BRSK1, BRSK2, BTK, CAMK1, CAMK1D, CAMK1G, CAMK2A, CAMK2B, CAMK2D, CAMK2G, CAMK4, CAMKK1, CAMKK2, CASK, CDC42BPA, CDC42BPB, CDC42BPG, CDK11A, CDK11B, CDK13, CDK14, CDK15, CDK16, CDK17, CDK18, CDK2, CDK3, CDK5, CDK7, CDK8, CDK9, CDKL1, CDKL2, CDKL3, CDKL5, CHEK1, CHEK2, CHUK, CILK1, CIT, CLK1, CLK2, CLK3, CLK4, COQ8A, COQ8B, CSF1R, CSK, CSNK1A1, CSNK1A1L, CSNK1D, CSNK1E, CSNK1G1, CSNK1G2, CSNK1G3, CSNK2A1, CSNK2A2, DAPK1, DAPK2, DAPK3, DCLK1, DCLK2, DCLK3, DDR1, DDR2, DMPK, DSTYK, DYRK1A, DYRK1B, DYRK2, EGFR, EIF2AK1, EIF2AK2, EPHA1, EPHA2, EPHA3, EPHA4, EPHA5, EPHA6, EPHA7, EPHA8, EPHB1, EPHB2, EPHB3, EPHB4, EPHB6, ERBB2, ERBB3, ERBB4, ERN1, FER, FES, FGFR1, FGFR2, FGFR3, FGFR4, FGR, FLT1, FLT3, FLT4, FRK, FYN, GAK, GRK1, GRK4, GRK7, GSK3A, GSK3B, HCK, HIPK1, HIPK2, HIPK3, HIPK4, HUNK, IGF1R, IKBKB, IKBKE, INSR, INSRR, IRAK1, IRAK3, IRAK4, ITK, KDR, KIT, LATS1, LATS2, LCK, LIMK1, LIMK2, LRRK2, LTK, LYN, MAK, MAP2K1, MAP2K2, MAP2K3, MAP2K4, MAP2K5, MAP2K6, MAP2K7, MAP3K1, MAP3K10, MAP3K11, MAP3K13, MAP3K15, MAP3K19, MAP3K2, MAP3K20, MAP3K3, MAP3K4, MAP3K5, MAP3K6, MAP3K9, MAP4K1, MAP4K2, MAP4K3, MAP4K4, MAP4K5, MAPK1, MAPK10, MAPK15, MAPK3, MAPK7, MAPK8, MAPK9, MAPKAPK2, MAPKAPK5, MARK1, MARK2, MARK3, MARK4, MAST1, MATK, MELK, MERTK, MET, MINK1, MKNK1, MKNK2, MST1, MST1R, MTOR, MUSK, MYLK, MYLK2, MYLK4, MYO3A, MYO3B, NEK1, NEK11, NEK2, NEK3, NEK4, NEK5, NEK6, NEK7, NEK9, NIM1K, NLK, NTRK1, NTRK2, NTRK3, NUAK1, NUAK2, OSR1, PAK1, PAK2, PAK3, PAK4, PAK5, PAK6, PDGFRA, PDGFRB, PDPK1, PHKG1, PHKG2, PI4KB, PIK3C2B, PIK3C2G, PIK3CA, PIK3CB, PIK3CD, PIK3CG, PIM1, PIM2, PIM3, PIP4K2B, PIP4K2C, PIP5K1A, PIP5K1C, PKMYT1, PKN1, PKN2, PLK1, PLK2, PLK3, PLK4, PRKCD, PRKCE, PRKCH, PRKCI, PRKCQ, PRKD1, PRKD2, PRKD3, PRKG1, PRKG2, PRKX, PTK2, PTK2B, PTK6, RAF1, RET, RIOK1, RIOK2, RIOK3, RIPK1, RIPK2, RIPK4, ROCK1, ROCK2, ROS1, RPS6KB1, SBK1, SGK3, SIK2, SIK3, SLK, SNRK, SRC, SRMS, SRPK1, SRPK2, SRPK3, STK10, STK11, STK16, STK17A, STK17B, STK24, STK25, STK26, STK3, STK32A, STK32B, STK32C, STK33, STK35, STK36, STK38L, STK39, SYK, TAOK1, TAOK2, TAOK3, TBK1, TEC, TEK, TESK1, TGFBR1, TGFBR2, TIE1, TLK1, TLK2, TNIK, TNK1, TNK2, TNNI3K, TRPM6, TSSK1B, TTK, TXK, TYRO3, ULK1, ULK2, ULK3, VRK2, WEE1, WEE2, ZAP70
Column: jm500480k_si_002.xlsx-Sheet1-Unnamed_3
Caption: jm500480k_si_002.xlsx

Genes (86): ATP8A2, ATR, BRAF, CASK, CDK10, CDK11A, CDK12, CDK17, CDK2, CDK5, CDK6, CDK7, CDK9, CHEK1, CHEK2, CSK, CSNK1A1, EGFR, EIF2AK2, EIF2AK3, ERN1, FER, FES, GSK3A, GSK3B, ILK, IRAK1, IRAK4, LATS1, LATS2, MAP2K1, MAP2K3, MAP2K4, MAP2K6, MAP2K7, MAP3K1, MAP3K11, MAP3K2, MAP3K20, MAP3K4, MAP4K5, MARK2, MARK3, MAST3, MASTL, MELK, MET, MST1, MTOR, MYLK, NEK1, NEK3, NEK4, NEK7, NEK9, PAN3, PI4K2B, PI4KB, PIK3C3, PIK3CB, PIKFYVE, PIP4K2A, PIP4K2C, PKN2, PLK1, PRKAA1, PRKDC, RAF1, ROCK1, RPS6KB2, SGK3, SLK, SMG1, STK10, STK11, STK24, STK26, STK3, STK32C, STK38L, TAOK2, TBK1, TLK1, TP53RK, ULK3, VRK2
Column: jm500480k_si_006.xlsx-Sheet1-KiNativ_assays-HUH7_live_cells_treatments
Caption: jm500480k_si_006.xlsx

Genes (87): AGK, ATP8A2, ATR, BRAF, C2, CASK, CDK11A, CDK17, CDK2, CDK5, CDK7, CDK9, CHEK1, CHEK2, CSK, CSNK1A1, EEF2K, EGFR, EIF2AK2, EIF2AK3, EIF2AK4, ERN1, FER, FES, GSK3A, GSK3B, GUCY2C, ILK, IRAK1, IRAK4, ITPK1, KRT1, MAP2K1, MAP2K4, MAP2K6, MAP2K7, MAP3K11, MAP3K2, MAP3K20, MAP3K4, MAP4K5, MARK1, MARK2, MARK3, MAST3, MAST4, MASTL, MET, MST1, MTOR, MYLK, NEK1, NEK4, NEK6, NEK7, NEK9, OSR1, PAN3, PIK3C2B, PIK3CB, PIKFYVE, PKN2, PLK1, PRKAA1, PRKDC, PTK2, RAF1, ROCK1, SGK3, SIK1, SLK, SMG1, SRC, STK10, STK11, STK24, STK26, STK3, STK32C, STK38L, TAOK2, TBK1, TNIK, TP53RK, ULK2, ULK3, VRK2
Column: jm500480k_si_004.xlsx-Sheet1-KiNativ_assays-HUH7_live_cells_treatments
Caption: jm500480k_si_004.xlsx

Genes (93): AGK, ATM, ATP8A2, ATR, BRAF, C2, CASK, CDK10, CDK11A, CDK12, CDK17, CDK2, CDK5, CDK6, CDK7, CDK9, CHEK1, CHEK2, CSK, CSNK1A1, EGFR, EIF2AK2, EIF2AK3, ERN1, FER, FES, GSK3A, GSK3B, ILK, IRAK1, IRAK4, LATS1, LATS2, MAP2K1, MAP2K3, MAP2K4, MAP2K6, MAP2K7, MAP3K1, MAP3K11, MAP3K2, MAP3K20, MAP3K4, MAP4K5, MARK2, MARK3, MAST3, MASTL, MET, MST1, MTOR, MYLK, NEK1, NEK3, NEK4, NEK7, NEK9, PAN3, PI4K2B, PI4KB, PIK3C2B, PIK3C3, PIK3CA, PIK3CB, PIKFYVE, PIP4K2A, PIP4K2B, PIP4K2C, PKN2, PLK1, PRKAA1, PRKDC, PTK2, RAF1, ROCK1, RPS6KB2, SGK3, SLK, SMG1, SRC, STK10, STK11, STK24, STK26, STK3, STK32C, STK38L, TAOK2, TBK1, TLK1, TP53RK, ULK3, VRK2
Column: jm500480k_si_005.xlsx-Sheet1-KiNativ_assays-HUH7_lysate_treatments
Caption: jm500480k_si_005.xlsx

Paper: PMC4292808
